Paper: PMC9512470
Gene lists read by software from the paper's tables and supplementary files (Rummagene). Names were converted to human gene symbols, whatever the organism studied; row order is not kept.

Column: HEP4-6-2950-s002.xlsx-SupplementalTable2-Symbol
Caption: several genes that are involved in the inhibition of cell proliferation (Figure 7D, Table **S3**)  Appendix S3 Supporting Information  Click here for additional data file
Genes (2436): F5 FGF13 WDR6 AP1AR CFHR3 STAC3 MAN2C1 ASPHD1 SPATS2L PYCR3 NUP42 CYTH2 CTBP1 NCS1 TGM1 SPINK1 NUP188 PTTG1 LMBR1L GALNS OPTN LETMD1 ARHGAP30 CAMKK1 TM4SF5 CCDC14 PMEL ZGLP1 TFRC FKBP7 TP53I11 DHRS9 BSCL2 PLS3 SPRR1A LZIC STAT5A TPX2 GALNT2 SEMA6C COBLL1 HIKESHI ERGIC1 LARP4 MUC3A PLPP5 GJB1 KLF6 BLCAP HNRNPU RASSF8 ATP2A3 RAB3IL1 ASTN2 HDLBP NRP2 COX4I1 MYO1A SARS2 PLCG2 RASD1 TMEM120A ZNF195 DNASE1L2 UNC5B ANLN AEBP1 VSX1 ARG2 KLHL36 MIA2 C5AR1 GFPT2 CERS4 TM7SF2 PLK2 LBX2 TMEM268 NR4A3 TNRC6C GFER HSP90AA1 CA2 AGMAT CLDN15 DNAJC8 CYREN MICALL1 PABPC1L ARID3C RAB3B KCTD15 GSTO2 SLC22A17 NBL1 TBL1X SH3BP2 NDRG1 AP3B1 GPRASP2 DYNLL1 IPO4 RAD51C DDIT3 CDC42EP3 ATP5F1C TUBA1C MMAB SERPINB9 SPI1 YTHDF2 RPL3 PSME3 TMEM256 RASL10A ECHDC1 CARM1 FGFR4 H4C3 TBXAS1 TNFSF13 SPON2 COL7A1 RPL10A CEL MAGED4B UROD DNASE1L1 SACK1D RABL3 TMEM120B IFITM10 ZFAND1 EEIG1 MEIG1 AKAP1 PCBP3 H4C11 BRD9 FOXD4L1 SDHC GRPEL2 FLNA ASPM PPARGC1A U2AF1 AK4 CSTA TPR ADRB2 TACC3 CREB5 ABHD4 CD68 MAPK15 IDH1 ESYT1 PDE6D GTF2IRD2B KRT8 WHRN EXOSC8 KDSR RABL2A CNIH4 MEDAG SPPL2B ZNF717 SP4 CORO1B GTF2IRD1 SYS1 UAP1L1 PRSS16 CAV1 PPM1L NHSL1 RHNO1 GSTP1 RPS27 DUT EGFR SRC TMEM243 FDPS GNB2 NR1H3 SURF4 HAO1 SAR1B TSPAN4 CLEC18A KIF4A SPSB3 EIF3E CCT4 MZT2A MRAS THAP10 GAL ARL16 ALG1 SESN2 TRAF3IP2 PCDHB14 NINJ1 IGFL3 EMC4 DHFR LRCH4 FSCN1 VWCE PIN1 GAPDH BDNF SLC26A9 STN1 REPIN1 MRPL18 IL18 ATIC GOLGA6L9 CENPU TMEM231 VGLL4 ANGEL2 KRTAP5-1 ERFE SPTAN1 RABL2B CLDN4 ANTXR2 SYTL1 UGT1A1 GLS2 POLR2J3 TBC1D17 CLDN7 GRIN3B MKKS ANKFY1 DGKZ NUDCD3 CLCN3 PCDHB11 ZNF326 CBLL1 FOSL2 PPIG ANAPC5 TYK2 PCYT2 IL11 TGFBRAP1 ARL6 S100A16 ATG2A ETV4 MZT2B NPIPB5 RNF187 HSFX1 INCA1 TGFBR3 CDC42BPB IER2 PLXNB2 LSMEM2 DHX36 NDUFS4 SYT5 OBSL1 WDR11 SOX15 LENG9 RBM14 TCEAL3 CEACAM19 MPPE1 DAW1 ZNF473 EFCAB7 SBF2 ELF3 MBNL2 DEDD LDAF1 MANF TUBGCP2 CLDN1 KLHL2 TIGAR TP53I3 C20orf204 RNPS1 ODR4 TARS2 PCDHGA9 MEGF8 PDXK MOCOS PFKM UBE2I THBS1 POU2F2 SLC38A1 SH3BP4 ADAMTS10 RYR1 SLC1A5 NDUFV1 IREB2 SLC36A1 ATP2A2 ZNF574 ME2 MADCAM1 LUC7L2 TMEM126B CYB5B SLC25A5 DNAJB4 CNDP2 CUL2 USP10 WSB1 CD22 RPL18A PFDN2 GPX2 ARFGAP2 MKNK1 PSCA UBAC2 PIGB MVK LARP7 ANKRD11 MICAL3 HDHD5 PREPL LMF1 FBXO25 HMGCR PHYKPL METAP1D HLA-B ADAM15 VPS26B TMEM18 CTSB PCNP CKMT2 PRODH ELAPOR1 HSPB8 DEF8 ZNF362 SYBU LRP5 YPEL3 MIER1 PCDH12 GNAI2 ING5 ANXA10 NQO1 NME1 SEC11C TRIM7 BKGD LCN12 TSSK6 MIB2 COL4A5 PPIP5K2 SMG7 PSME2 GSTK1 ATXN2L EIF3K DND1 C2orf42 FREM2 ZBTB1 EED TST RAP2B C5 PRRX1 TIMP3 ZNG1E RNF7 PYM1 ZMYND8 PNPLA3 LAMC2 GLRX3 TIMM8B FADS3 ZNF630 RNH1 CD44 PMAIP1 TOLLIP COL20A1 NRARP HDAC10 GSTO1 VNN1 ANKRA2 TANGO2 INKA2 CLDND1 ATF5 CCDC106 FBXW12 TUBA1A MTURN CHCHD7 NR3C1 TSEN34 ATP6V1D S100A14 ISG20 TUBB4B PPP1CB SEC61A1 MAGT1 BBC3 H2AZ1 EPHX1 TNFRSF14 LAT CREBBP LDHD PTGER2 AJUBA SLC25A6 GZMM ARHGEF3 CHTF18 PLEKHG1 NR1D1 DECR1 DEAF1 SLC33A2 METTL21A NT5DC2 ACTA2 STK16 AHDC1 DCUN1D4 CENPM CDC6 TRIM11 CBX4 SCPEP1 UNC13A ZNF862 TALDO1 INIP COL16A1 NAA50 ARNT2 TYMS MRC2 HNRNPUL1 CPXM1 GSN PIGF THSD7A TRAPPC12 CREM TARS1 NEBL AGAP4 STEAP3 ASPG UBE2A ARHGEF2 ST6GAL1 RNASEH2B UGT2B11 ITM2A TAGLN2 HELZ SDHA CTBP2 ITPR1 STX3 SLC50A1 KRT80 CCDC82 GPR137B B9D1 TNFSF4 TIMP2 MAPK8IP1 SQLE GTSE1 DBI GTF2H2C SLC12A7 KPNB1 GNG3 KLHL12 TTLL3 FGF2 EPS8L2 AHSA1 FHOD1 ACADSB PLA2G4C ZNF664 BEX2 RERG G3BP1 HMOX2 NKD2 CAPN2 IFIT3 MIER3 TMC6 ITPRID2 MEAK7 ACTG1 UBE2V1 RBM14-RBM4 MT1H ELP2 SHC2 AHCYL2 GABRA2 FAM20C ATP5MG AFTPH SAMD4A CDCA5 CP TAP1 LAMA5 E2F1 LEPR DESI1 SPCS3 BSN EML2 CDC45 SHCBP1 LZTS3 VCP PLAC8L1 PPP2R2A PPIP5K1 KRABD4 WDR70 BTBD3 MKLN1 DAZAP1 GABPB1 FUS MPZL1 OXER1 ANXA1 CLUL1 GINS2 BRSK2 TXNIP MERTK MUC16 MKI67 IFI6 MICOS10 NPEPPS LIPA MUC5B CXXC1 SCAMP4 CAPN10 RAB31 RNPC3 HSPA9 BCAT2 ANKFN1 SERPING1 B2M NUF2 SNX5 OPA1 ATP9A POMT1 LAPTM5 ZNG1A TCP11L2 ITIH5 FLRT1 MKNK2 TNFAIP8 HNRNPA1 POLR2B PMF1 MTNAP1 ADAMTS9 RCBTB1 SNX8 CYB561D2 XPC TOMM7 H2AJ SEC31A RELCH RNASET2 SHMT2 HADHB COL17A1 DENND4A IFT140 IL4R PLA2G4B NUDT1 TBCB OR51E1 ERLN KCNAB3 EPS15L1 RPS27L NMRK1 PRSS27 MUC6 SRSF9 APOBEC3D PTMS CCDC154 KLHDC10 LTBP3 CAPN5 SLC17A3 S1PR1 TKT KANK2 SFXN4 EIF2AK4 ERN1 BAX PNMA6A PDGFC G0S2 PYROXD2 SCN3B DCAKD PRMT2 PLD6 VPS41 SLC12A4 LIG1 SCARB1 SLC17A9 NDUFC1 TBCD SPRING1 ARHGEF4 HNRNPA3 LYNX1 SPPL3 BRD7 SLC25A22 PRR22 SLC20A1 SMIM14 DTWD1 SLC34A3 WDR45B ZDHHC21 AGBL5 IMMP1L GGA1 WNT9A TOP2A SLFN5 CSAD PLIN2 CCDC51 CLN8 S100A13 FIZ1 UBAP2L FAM149B1 ALS2CL RENBP KLHL24 ATXN1 CWF19L2 PITPNA ZMIZ2 NME4 C15orf62 TAS2R4 TASOR2 WASHC3 MSMO1 AHRR CDKN2B WDR25 ITGB5 COL21A1 P3H1 ARVCF LRRC37A3 CDKN1A BMP3 FLNB PKMYT1 ARF1 NEDD4 HSDL2 RMI2 AP2S1 EDN2 PDCD2 GPT RIPOR1 MGST1 CHMP2A ARHGAP26 SLC17A1 DCST2 ZC3H6 APBB3 NSD3 HPS4 ENDOV MUC13 PLEKHH1 TMEM141 CPEB1 MMP14 NCOR2 MRPS33 CPNE7 IDI1 GNAS ATP5MF SLC30A1 LAMA3 MSR1 RNF103 KCTD17 MIX23 BAIAP2 OTUB1 SSBP1 TBC1D7 CBS GPR4 TRNT1 EIF4A1 SIAH1 R3HDM4 ALKBH3 CPT1B COL18A1 ZFP90 PKP1 EXOC1 MPI ARC ALAD CCDC74B HIGD1A PRKX MITF ARID5A UNC13D RNF224 DDX5 PLA1A CCNB1 SSBP2 FABP6 BTG2 EIF4EBP1 BMP2 SUMO1 PRX UBE2G2 C1QTNF5 SAP25 SPARC HAVCR1 FNTA NTN4 ADGRF4 BCL6 AHCYL1 EGFLAM CLDN12 TNNI1 ERLEC1 TACC2 FNTB KRIT1 DRC8 PTGES2 RCN3 INO80C TTC9C NHLRC3 KIAA1217 LURAP1L SELENON TMEM81 NDUFB5 CACNA2D3 MVD BTBD6 BRAT1 LTAP1 PON3 ACRBP SREK1 ROMO1 STEEP1 BSG NSG1 BBS4 RHOBTB2 FGFBP1 COPZ1 CROT INAVA ATF3 AEN E2F7 ACVR1 ARMC10 TMEM50B LSMEM1 PHLDA3 NUDT2 MAP2K2 LUC7L C1orf116 PKM ZNF320 COL5A2 KCTD13 OTULINL RANGAP1 ANKMY1 GATA3 SESN1 ZNF19 SLC7A7 SMIM7 FIS1 ARRDC1 PLA2G6 ZSWIM7 VPS51 ADM ACAD11 MRPL9 ICE2 ATP6V1E2 MRPL10 JMJD7 ITPRIP SKA2 APBB2 CALCA DCDC2 PCGF2 FRY ARL4C HR SLC29A1 ABCA1 ATOX1 CARS2 MYBBP1A SYT9 SLC6A14 PUM2 HAUS7 YIF1B MYOM2 RIC3 PNPLA7 USP24 TRIM65 PPME1 MCF2L2 NTPCR ASL NDUFA13 AMZ2 TREX2 NFE2L2 AP2A2 MPRIP TRIM9 PSAT1 CTTN RPL22L1 CFH FBXO22 SDC1 RUFY3 FKBP8 CREBRF TCOF1 BTD IQGAP3 CYB5R5 PTK2B GABARAPL1 CDH11 UNC5CL TCF4 NDUFA11 RSKR GAA TRAP1 IKBKG PHF1 FN3K VCF1 LDLR DPP9 AK8 GALNT12 TIMM13 FAM3D TPI1 SLX4IP AKR1B15 PALM2AKAP2 DGCR2 SETD9 EXD3 ADGRV1 NT5C3A YBX3 SWT1 LAMTOR4 SIN3B GLA SLC16A7 FOXA2 HAPLN3 APP CDC20 DPH7 ISCU ATG12 RAD17 PLEC SLC35G1 ATG13 MT2A CXCL3 IFIT2 ZNF395 SMPD4 PCBD2 ANO9 MORN4 CSF1 CKS1B ZNF181 MED31 EEF1D PLXNB3 ARHGEF10L EMG1 ABHD3 SPIN1 FCGR1A SERPINH1 TRIM2 UBE2Q2 MEMO1 CIAO3 TMEM240 POLR2F SEPTIN9 CLCN4 CXCL5 POLB FASTKD4 PRR4 OAT MDM4 ZNF875 SEL1L FAM228B AOC2 KMT5A CNTNAP3 ZC2HC1A PSMG2 PTPRCAP BZW1 BROX CXCL14 APOL1 SRSF1 TXNDC17 KTN1 PAAF1 OSBPL1A PLEKHG3 ENTPD6 ZNF7 OXR1 RXRA PRSS23 PANK2 FYRD1 COPS7B HSD11B2 C1orf159 RPS9 AP1G2 VSIR NPIPA1 CSTPP1 PARP6 PHF19 GLMP NCOA7 SAE1 GPS2 SDAD1 GRB10 UBTF ELOVL5 SNRPA1 PTPRH ERO1B DHCR7 TMEM222 PTHLH HEXD SREBF1 C22orf23 RIN3 TNRC6A KANK3 MTCL1 TMEM267 FBXL5 DUS3L IRF3 MAF SORL1 NAE1 TGFB2 EIF4G3 S100A2 EHMT1 MAD1L1 MCFD2 ACP5 ARTN PKIB CPS1 SLAMF9 SVIL RASGEF1B GREB1 LGALS3 NUBP2 SLC66A2 NR4A2 IL6R STYXL1 TRIM26 FADS2 TMEM273 TLE1 DAPK2 ITPA OCEL1 FAS DNASE1 RGL3 CPSF4 TUBA4A DBNDD1 NOL11 GCC2 TRIM56 NCAPG2 SDCCAG8 FSTL3 GRIN2C TNFSF9 GC SLC24A1 FGA PCSK5 SGMS1 IRF5 PTTG1IP ECM1 RPL10L PMP22 EIF4EBP3 PLSCR1 MATR3 PIP5KL1 U2AF1L4 CTNND2 FBXO32 SDR39U1 TMEM184B RABGEF1 COPS6 ALDH6A1 NADK2 PDE4C CPLX2 GMDS DIS3L RBMX RBM23 PFKP YPEL5 TP53INP1 KCTD1 TRIP6 SPX ZNF573 PCID2 ELFN2 ITGA3 TMX2 TMX3 NECAB3 GPRASP1 ZNF547 ZNF655 ABTB1 MYH14 ZFYVE16 AGRN ADORA2B HGSNAT RAB40C CLIP3 ATP1B3 SYNE1 GYS1 RRM2 ACTB EHBP1L1 SH3GLB2 PRAG1 PIGC COL6A3 NDUFS2 INTS1 LMBR1 SLC12A2 RARRES2 ERBB3 TRABD2B CEP95 GANAB TRIM29 SLX1B PGGT1B FOXO3 HSPE1 TMEM144 SLC25A40 CTRC SRR PSMC3 IMPA2 DLG3 CDT1 SMARCA2 GLTPD2 B3GNT5 DHRS3 LPL COA1 TOP3B GANC GALNT14 TNFRSF10B ATMIN C19orf25 SERPINB6 WDR59 NPIPB12 FOXP2 NMRAL1 CD55 TSC22D3 ZNHIT3 ANAPC13 STK40 SPG7 DEMA1 TRIM25 HRAS MOSPD1 RNF19B TMT1B CTDSP2 RTCA EDA2R MEGF10 STMN1 BCL2L13 FAH TMEM86B CLN3 CKB AOC3 FAM107B C4B EFNB1 BCL2L2-PABPN1 SHC4 EYS UBE2J2 NAMPT ATOSB ZNF213 SMG6 FAM227B AFDN HMGCS1 DUSP8 KIF16B SLC38A2 FDXR EIF1 TCAP PITPNM3 RALGDS PRKAG2 CCDC28B DECR2 CAMK2N1 TRPT1 ZNG1F UQCC5 ACER2 NEIL2 CHKA SPTBN5 SPIDR GSTM4 GP1BA ATP1A1 PAXIP1 ADGRG1 GGPS1 SLU7 ZNF33B EEPD1 FNIP1 DHCR24 CDKL1 ATP5MC1 PAH CCDC74A NELFA APOB TEPSIN ZMAT3 PDE7A SRD5A1 CCDC28A TNPO3 ZNF718 TGFB1 TP53 SMARCA1 SERPINB1 SCT NAIP ATG4A KLHL5 IL9R CEP55 ALG14 EVC CAPN8 FGB EIF5A CDKN3 OARD1 WIPI2 CMBL THTPA TMEM94 PPP1R15A PCDHA12 BCL2L11 AKR1B10 PTRHD1 UBE3A GNA15 HNRNPM SLCO1B1 NECAP1 UBE2C INSIG1 ASB1 DDB2 IQCN ATP10B IFT46 ANKRD30BL METRN FLAD1 BCAS3 AKT2 TMEM68 SSTR5 SPINK5 QTRT1 GEM LGALS1 SLC25A36 SS18 TESC IFI35 ATP9B GGCX FAM20A COL5A1 OLFM2 PTPRU NFYC ALDH3A1 NBPF1 RHOT1 FAM151B SRSF3 WFIKKN1 HSPD1 NSUN2 FAM185A HSF1 ADPRM METRNL CTDP1 CISD3 BCAS4 UBE2B LFNG SMIM29 MUCL3 CYB561 STC1 NAT2 C3orf52 RCBTB2 FAM204A MIA ETFA GRAMD1B CALCOCO1 BOLA2-SMG1P6 TRPS1 MIMS1 HOMER3 TMEM158 MDH2 THOC5 UQCC2 UBALD2 LAMP3 COL3A1 PDPK1 PXDC1 TMEM79 NOM1 PKIG ENOSF1 LEPROTL1 AVIL CLIC2 PFKFB3 AGA KLHL21 SLC9A5 ALG10B SHKBP1 UGT1A6 MAFF SEC23A INPP4A UBE2T ATP6V1B2 AMH TCERG1 KANSL3 SERPINE1 PDCD4 TBC1D15 LAMB3 UBA52 TEX22 YARS1 PPP1R12C PSAP MT1X POFUT1 SLX1A MAEA CYP24A1 HMMR COPB2 LPCAT1 ZNF3 SLC26A1 SF1 CXCL1 SLF2 DUSP10 IP6K2 OTUD1 TCF25 IFI16 CCN5 BGLAP PPIL3 VPS13C INTU CTSO KLLN SMPDL3A LYPLAL1 NEB GALE NEDD4L TATDN3 CXCL8 ANAPC11 CA9 MYO1E MAGED4 SAA2 CDC42BPG RNF6 CHAC1 PTPRK NDUFB4 EEF1AKMT3 IRAK4 ESS2 MYO15B RNF14 ZNF839 NDUFAF6 PLAAT3 CALM3 PGK1 MRPL13 PRKD2 NEFL VIM AQP7 GPR35 SCAMP3 ITGAE PRXL2A PLK1 IFT27 GPD1 HMCN2 CCND3 TUBE1 TMCO1 SPRY1 MAP2K3 KLKB1 MRPS18C LIN37 ZFAND4 KLHL30 RPL29 ZFPM1 MCM7 ULK3 CNNM4 CTSD ZNF561 NMT1 ZBTB43 SLC16A3 LSM5 DNAH17 FOXM1 FOXQ1 SNX1 AAMP OLFML3 MYL6 PTPRF GCAT NFE2L1 MGLL MRPL52 ANXA7 TSC2 RCE1 MAP4K4 UBA3 MBNL1 NAB2 ABI1 LIAS PACS2 PPP1R14B MRC1 CCDC57 FAM131C NCR3LG1 CABYR CCDC90B RAB5IF RBM22 TRIM31 CERS5 EFEMP2 SAP30L AKR1E2 PBK PTGR1 MICA SNRNP70 TPD52L2 ERICH2 MBD6 GTF3A RAB17 ZMAT1 DKC1 NRN1L PTPA PHLDB3 MVB12B ENOPH1 ITPKA CD14 SRSF2 SPC25 PAPOLA CPM ALDH1A1 TMCO6 LRRC66 TMEM253 HKDC1 SGTA ITGA7 HSPBAP1 CUX1 RPL31 CRMP1 AP2B1 TBC1D2 NEK2 TMEM45A WDR45 TMEM44 NONO TAC3 MEGF6 SERPINB5 UBXN2A ZEB1 CPNE2 ACAT2 GTPBP1 PIGK GCSAM MRPL22 LDHB AHNAK MYBL2 FMOD ZG16B MFSD1 EIF4G2 CEMIP2 NSG2 COLGALT1 XPO6 TRIM35 GSTA1 SOD2 POSTN TRIAP1 FLYWCH1 ZDHHC23 SPG21 INPP5K SLC41A3 CHMP3 SULT1A1 SFTA2 LMNA FAM24B PRKG2 LITAF RGS5 RBM12B MAX UQCRQ TM4SF4 COX7A2L SPAG4 TMEM182 ABHD2 CCM2 CEP120 GBA1 DUSP14 UNG MTHFD2 PLEKHA5 ERCC3 FCHO2 YWHAE KRT19 AIFM3 CTNND1 ORAI3 SMIM19 SLC25A44 PEAR1 KLHL20 HNRNPF NNAT LTBP1 C2CD4C TSLP DENND2B PDHA1 FMR1 PCDHGA1 NUP62CL AKAP8L MAP4 UBAP1L PHYH CWC15 MX2 EFNA1 GTF3C5 ALG9 KLHDC4 NUDT5 SYNM MAGED1 ABCB8 BCAP31 SSR1 IGFBP7 NADK MINK1 DHDH BGN BMP1 TECR NPY1R SERTAD2 POR TFF1 AP1S1 OLAH DRC4 NR2F2 RMI1 GFUS KCND1 UQCRC2 C10orf88 GATAD2A PRDX1 PKP4 DPH1 PPP2R1A FSTL1 HSD17B14 GDE1 INSL4 STEAP2 N4BP2L1 IGFBP6 PSMC5 TRIP10 MLPH STAC KRTCAP3 LACC1 BRINP1 DTL OBSCN MBOAT7 ECHDC2 OSBPL3 F3 EPB41L1 HPS3 TRAPPC2L PDK4 BMP6 WIF1 TSKU SNTB1 ALG8 NUP88 BCL10 CCDC80 QRICH2 TUBA1B ANKRD24 PLCD3 STARD4 PLD3 IDS GNPDA1 HADHA KCP MRPL43 SEMA4G DNAJC17 AFMID LYSET RBMS1 DCXR NLGN3 MBTPS1 TTYH3 CRTC2 ITGB3BP NUPR1 DSG2 MANBAL MCAM DLG1 F10 BUB1 NDUFA2 EBP SERINC2 FASN DGKA BLOC1S2 FSTL4 ACOT7 TTLL12 LRTOMT CLGN PLIN3 SRSF7 POLH ULBP1 SLC16A1 PSMA6 ADCY7 ABTB3 DMKN CAPNS1 ASXL1 JADE2 CCNDBP1 PPA2 ENTPD8 SCIN PDE2A SNORC TPP1 SSR3 PEX19 MROH1 GNB5 RFK ZC3H12A DEPDC1B TOR1AIP1 FBXL16 YJEFN3 PRR11 DNAJC12 THBS2 LCP1 LCAT C8G HAS3 UGP2 MAPK11 HIP1R GTPBP2 F7 ERBIN PPFIA1 KIFC1 STARD3 CCDC78 ZBTB35 MLLT6 PPWD1 ITSN2 FN1 VAMP3 LDHA CHRNB4 BTG3 ZNF674 ADAMTSL2 PUS7 BICRAL ERP29 MAN2A2 TADA2B RRM2B RNF130 ANAPC15 LOXL2 TSLIG3C MGAT5B FUT2 SPECC1 TRA2B SH2D5 TAS2R5 ING4 MDM2 ZNF441 PACSIN3 CRP CRAT ARL6IP1 STOM USP11 CCNP RPS3 BIRC5 ZNF12 MACROD1 HPX IMPA1 NEDD8 GAS6 SLC25A11 TSC1 POT1 MET ZC3H14 PLG CNTN1 IRF1 N4BP2L2 GSE1 SCRIB BBS5 RPS19 SNAI3 ALG3 PRRT1B PUF60 PPEF2 JUN CARD19 GPRC5A USP36 TMEM167A YWHAZ SLC67A1 DRAM1 SLAMF7 RHBDF2 SDC4 RSAD1 IFRD1 YDJC COL6A1 AARS1 KRABD2 CACNA1H SLC38A7 MAST4 SGK1 MRPL55 TPPP APOBEC3C TBC1D2B CKAP5 SOCS1 PCSK1 DKK1 NPRL3 ST6GALNAC6 USP34 COPE TCEA3 MRRF TMEM209 TUBB CTRB1 SPCS1 RND1 ZNF468 PTPRM TSPAN8 PALM RAB40B LGR6 NDUFA9 SMOC1 SECISBP2L GAL3ST1 C3 FCSK RMDN1 SLC23A3 MAPK8IP2 ADM2 FETUB LRRFIP2 TNC SLC35F5 C2orf92 MFAP3L SLC3A2 WDR83 JDP2 CTSC H2BC11 HNRNPH1 SAP30BP RETSAT ZKSCAN5 CDIP1 ZDHHC7 BASP1 UCN NECTIN4 CIAO2A MSI2 ERVK3-1 RINL CENPF RPS14 CARS1 ABHD10 ANG MTR RPS20 ELMOD3 ANKRD10 SNU13 NLGN2 CEBPG MR1 FAM50B GPR108 NAA60 SACK1A HLA-C LRSAM1 GGA3 CATSPERB CYGB PCM1 IGFBP5 NANS U2SURP CMIP IARS1 MAGED2 CMTM3 HGS ALDH7A1 NIBAN1 DCTN4 CHST3 HNRNPH3 GPC1 TMC5 ICAM1 NUB1 BEGAIN ZNF219 FOXK2 C4A RPL18 KNDC1 COXFA4L2 KLF11 MT1G CALCOCO2 HSD17B4 ZNF608 CTNNA1 CCNG1 MT1E JRK MAP1LC3B KDELR3 EVI5 CLIP1 INO80E SNX24 DHX30 ETFDH RPS24 CD37 XPOT MRPS25 TSEN15 MSANTD3 DEF6 TAF9 PTPRR MRPS11 VCAN ODC1 PIGX FGF12 ZNF23 LAMB2 CDKN2A CXCL2 KDM6B FAP NUMA1 MEIS2 USP51 FN3KRP TTC33 FOS MTIF3 ARFGEF1 TM9SF4 MMP2 PPM1A UBA1 F8 WARS1 ADAM12 PCSK9 CYFIP2 ALDH1L1 VAMP4 NFKBIA RDH12 LRRC8D NR2C2AP COPS5 USF2 LOX NICOL1 METTL17 PARD6B TPM1 TMBIM4 CAMTA2 TMEM116 RPL24 SMIM3 METTL3 TBX4 GHDC SLC2A11 ZNF212 ABLIM3 SOX4 COX6C SMARCA4 FLCN ASAH1 NT5C3B DMAC2L GRN TFDP1 TP53BP2 THRA HSPA8 AGR2 CES2 CCPG1 POLR2M AXIN1 ABI3BP SAMM50 PRR5 KLF10 URGCP SH2D2A COQ8A NUP50 MPDU1 WNK4 SULF2 TCP11L1 SCD RRP12 CFAP53 TMCC1 P4HA2 NOC2L APOL2 ADK H1-0 TNRC18 WNT4 HES6 PVR ALOX5 RAB34 TCF12 ASNS CCDC91 RNF181 CYSRT1 RUNX1 CCDC88B ILKAP CNTNAP3B SMAD3 MTHFD1L DDAH2 C17orf67 GPX1 ICOSLG DHRSX CTSH LCN2 EEFSEC NDUFA5 CDK1 UPP1 UACA UCHL5 SLC67A2 LYRM9 DCAF17 GPX7 MRPL33 OS9 SRP9 NHEJ1 CYP2B6 S1PR4 AP3M2 MITD1 ZNF232 KLHDC7A DPM3 FBXO31 TTC7A ABCC6 DEPDC7 PHF7 CLTC FBLN2 KCNJ14 UHRF1 MRPL51 BUB1B TNFRSF10A DENND3 KCNAB2 CDK16 PSPH SPATA25 ZWINT PPIA LTA4H SOCS3 TM7SF3 GADD45A HSD17B1 HMGN2 INHBA MTX2 DCST1 ABCC3 HEY1 DRD4 MTX1 STRADA ZP3 PSMD2 RPL36AL BIN1 PDE4D BECN1 GLIS3 KAZN DMGDH ECH1 COL6A2 NR4A1 DDX59 RPAIN PDE9A LONP1 SSR4 MXI1 PCDHB13 KNG1 SCIMP CEP63 DOCK8 DRICH1 PLXNB1 CNTNAP2 SLCO4A1 COL1A2 ABTB2 PCDHA11 TPM3 FAM219B RPLP0 ACOT8 CASP9 CD9 FURIN CCNJL IFITM2 HNRNPA2B1 PCK1 RPS6KA2 HYAL1 AHNAK2 RSL1D1 HSF4 ZCCHC10 FAM9B PACSIN2 PRKACA RCN1 CPNE8 NADSYN1 RHBDD1 TUBA3D FPGS MEF2B CEP44 ZNF333 SKIC8 LIMA1 POLM MAP3K12 TMEM92 SLC26A11 SUSD6 ARAP1 ALDOA ZDHHC3 PRSS57 POLR3H PELI2 RPL7L1 NCAPH TTC28 AKR1C2 NSMF SENP7 FAM177A1 SLC13A4 LXN SPDYE16 GRSF1 SVOPL DDX41 LARP6 CALD1 PFDN5 TRIM16 ACTN1 RAD23A TBC1D16 ZNF280D CCNB2 SCG5 SEMA6A GUCA1B KIF2C GPI CLK3 GSTM5 TMC8 GPSM1 CYBA IKZF5 ZC3H7A TMEM86A PCDH1 ADAMTS7 TFDP2 ABCG1 PABIR2 ZBTB21 RHOC CAPN3 WBP2 SPTLC2 HINT2 ARV1 HDAC5 SYT17 DRAM2 HSPA6 ATP5F1B LANCL1 FMNL1 ZNF385A DCUN1D2 BCAR3 YIPF2 TPRN CST3 HACD1 SYNJ2BP-COX16 PIGH KIF20A WBP1 FAM43A ALDOC HAX1 SEC16A MGME1 ITGA6 CYP3A5 RXYLT1 ZNF609 DERL1 HGD DPYS NDUFS7 LIFR GUK1 BLOC1S6 RABGGTB TK1 TM4SF1 PPM1D MUC5AC DDX54 DIP2A NUP85 HYAL3 STAT6 APOBEC3H NOCT SANBR POC5 CCNB1IP1 CEACAM1 MRPS28 PCLAF AGAP1 CFLAR POLD4 AMY2B PYROXD1 SLC5A3 COL1A1 SMOX MAGOHB TPM4 EFCAB10 ZNF337 BLNK GABRE HSD17B2 TCEA1 SINHCAF ARL6IP4 TRNP1 DERL3 PRELID1 DAPK1 TRAPPC4 IGFBP1 PLXNA2 ALDH3A2 SNRPA ASS1 ACLY CES3 VAT1 MSL3 SAT1 SLC6A9 PCK2 EIF3H RIF1 GCH1 CHLSN ZNG1B CSRNP2 TMT1A SLC10A5 SPNS1 AKR1C1 DDX21 SNRPB PPP4R3A CEP250 CYS1 NR1D2 GAK ENSA RWDD1 LLGL2 TMEM80 ERGIC3 ACSM3 SELENBP1 LRRC59 PPIL2 CLCN7 SNX17 KCNB1 TMEM213 DGLUCY NCAPD3 VLDLR NDUFAB1

Column: HEP4-6-2950-s003.xlsx-RELI_results-MOLECULE
Caption: cancers. Additional information for results of the RELI algorithm can be found in Table **S1**  Appendix S1 Supporting Information  Click here for additional data file
Genes (69): SOX4 TET2 MIF MYC ZFX MDM2 CEBPB KDM5B TRIM24 CNOT3 LMNB1 PBXIP1 FOXA1 PEF1 RELB IRF1 MAZ INTS13 RAD21 BRD4 SFPQ NELFE STAG1 TCF7L2 TP63 EZH2 HIF1A BCL6 HDAC1 MYCN ING2 CHD8 SP1 DPPA3 ING5 ESR1 SP140 RUNX1 SNAI2 ERG KMT2A AFF1 POLR3D ZBTB48 WDR5 MITF ZNF441 RBL1 CTCF KDM4A AR ATF3 GABBR2 POLR2A TRIM33 TAL1 INTS11 TRIM28 SMC3 PSMB5 INTS3 NFKB1 EP300 SUPT5H MAX MXD3 FOXA2 ZMYND8 STAT1
